Paper: PMC5289504
Gene lists read by software from the paper's tables and supplementary files (Rummagene). Names were converted to human gene symbols, whatever the organism studied; row order is not kept.

Column: pone.0171164.s004.xlsx-Tabelle1-Gene_symbol
Caption: **S1 Table**  GEO2R analysis of NKX2-3 positive/negative T-ALLs patients (GSE26713).NKX2-3 positive samples: GSM657744, GSM657745. NKX2-3 negative controls: GSM657733, GSM657734, GSM657735, GSM657736, GSM657737, GSM657738, GSM657739, GSM657740, GSM657741, GSM657742.(XLSX)  Click here for additional data file
Genes (135): ABI2, AGBL5, AKAP12, ANKRD16, ANTXR1, ARC, ARHGAP29, AXIN2, BACH1, BMP4, BMPR1B, CAPZA2, CDH2, CELF2, CHRNA3, CORO1A, CTNNA1, CYSLTR2, DEFA6, DHCR24, DIP2C, DNAAF9, DOCK9, DPP4, DPYSL3, EEF1AKMT3, EFNA1, EIF4E, EOGT, ERVH48-1, F13A1, FBLIM1, GATA6, GLI3, GNA11, GORASP1, GSTM3, HDAC4, HHEX, HLA-E, HOMER1, HOXA1, HOXA10, HOXA2, HOXA3, HOXA4, HOXA5, HOXA7, HOXB3, HOXB4, HOXB5, HOXB6, HOXB7, HSBP1L1, ID1, IGFBP5, IRX3, IRX4, IRX5, ITGAL, ITM2A, ITPR2, JADE3, KANK4, KAZN, KBTBD6, KCTD3, LAPTM4B, LAT2, LCP1, LRRC1, LRRFIP1, LST1, MAP4K4, MARVELD1, MDFIC, MICALL1, MORC4, MSRB3, NANP, NCKAP1, NDFIP2, NINL, NKX2-3, NPTX2, PAG1, PBX3, PCBD1, PCDHB16, PCNX2, PCSK6, PDK1, PEX5L, PFN2, PLXNA1, POMT2, POU4F1, PRKCA, PRNP, PWWP2B, PXYLP1, QPRT, RAB13, RAB8B, RAPGEF5, RASGEF1B, RASSF6, RDH10, REL, RPL7L1, SELENON, SEZ6L2, SKIDA1, SLC29A1, SLC35F3, SMC3, SPAG6, ST3GAL6, TGFBR1, TGOLN2, TNFAIP2, TOM1L1, TPBG, TRO, TSEN54, TUSC3, TXNIP, USP40, VARS2, VLDLR, XG, ZMYND11, ZMYND19, ZNF503, ZNF791

Column: pone.0171164.s005.xlsx-Tabelle1-Gene_symbol
Caption: **S2 Table**  GEO2R analysis of NKL-positive/negative T-ALL patients (GSE26713).NKL positive samples: GSM657722, GSM657723, GSM657726, GSM657727, GSM657729, GSM657731, GSM657732, GSM657733, GSM657734, GSM657735, GSM657736, GSM657737, GSM657738, GSM657739, GSM657740, GSM657741, GSM657742, GSM657743, GSM657744, GSM657745, GSM657746, GSM657747, GSM657749, GSM657750, GSM657753, GSM657754, GSM657755, GSM657756, GSM657757, GSM657758, GSM657759, GSM657760, GSM657761, GSM657762, GSM657765, GSM657766, GSM657767, GSM657768, GSM657769, GSM657770, GSM657771, GSM657773, GSM657775, GSM657776, GSM657777, GSM657778, GSM657779, GSM657780, GSM657781, GSM657782, GSM657783, GSM657784, GSM657785, GSM657786, GSM657787, GSM657788, GSM657789, GSM657793, GSM657794, GSM657795, GSM657796, GSM657797, GSM657798, GSM657799, GSM657801, GSM657802, GSM657804, GSM657805, GSM657806, GSM657807, GSM657808, GSM657809, GSM657810, GSM657814, GSM657815, GSM657816, GSM657817, GSM657821, GSM657822, GSM657823, GSM657824, GSM657825, GSM657826, GSM657827, GSM657828, GSM657829, GSM657830, GSM657831, GSM657833, GSM657834, GSM657835, GSM657836, GSM657837. NKL negative samples: GSM657721, GSM657724, GSM657725, GSM657728, GSM657730, GSM657748, GSM657751, GSM657752, GSM657763, GSM657764, GSM657772, GSM657774, GSM657790, GSM657791, GSM657792, GSM657800, GSM657803, GSM657811, GSM657812, GSM657813, GSM657818, GSM657819, GSM657820, GSM657832.(XLSX)  Click here for additional data file
Genes (163): ABCA1, ACTR2, ADAMTS17, ANTKMT, ANXA5, AP5M1, ASAP1, ATP2A2, ATP5F1C, BAG3, BCL2, BCL2L11, BLOC1S6, BMPR2, C15orf62, CACYBP, CASP10, CASP7, CCDC186, CCDC88C, CD48, CD59, CDC42EP2, CDK5R1, CERS6, CHCHD7, CHMP2B, CHORDC1, CHRNA4, CHST10, CIB1, CXCL2, CYP19A1, DAND5, DGKH, DNAJA4, DPEP2, EFCAB14, EFR3A, EGFL7, ENPP4, ESD, ETV5, ETV6, FAM149A, FAM163A, FAS, FBXO32, FRMD6, FSAF1, GAK, GALNT1, GBGT1, GET1, GOLGA7, GRSF1, GSR, GTF2A2, GUK1, HDAC4, HECTD2, HMGA2, HSPA4, IL15, IL1RAPL1, IL4, ISOC1, ITGAV, JAM3, KIF3A, KRT10, LCK, LDLRAD4, LIN7C, LRRC1, LSR, MAN2A1, MAPT, MAST4, MCC, MEGF6, MEIS3, MFHAS1, MFSD11, MGLL, MIA3, MIB2, MMADHC, MPST, MYH14, MYL11, MYO5A, N4BP2L2, NAXD, NEK3, NRBF2, NSF, ORC4, P3H2, PCGF5, PCK2, PDE6G, PDSS1, PER2, PHACTR2, PHLDB2, PIK3R6, PLCL1, PLEKHA1, PLXDC1, PMEPA1, PPARGC1B, PPFIA3, PSMD10, PUDP, RAB12, RAB27B, RARG, REEP5, RESF1, RGS10, RTKN2, SARDH, SETD3, SLC25A46, SLC2A4RG, SLC35A3, SNX13, SPATA13, SPINK4, STX1A, TESMIN, THAP1, THEMIS, TIFA, TM2D1, TM4SF5, TMEM267, TNRC6C, TRANK1, TRIM59, TRIP12, TRPV5, TSPOAP1, TULP2, TXNDC9, UBE2D1, UFL1, UHMK1, USP35, USP7, UTP23, VPS9D1, WWP1, YIPF5, ZBTB2, ZBTB8A, ZDBF2, ZDHHC24, ZDHHC9, ZFHX4, ZFP1, ZZZ3
